Paper: PMC3575833
Gene lists read by software from the paper's tables and supplementary files (Rummagene). Names were converted to human gene symbols, whatever the organism studied; row order is not kept.

Column: gks1453.pdf-7-Reporter_mRNA; gks1453.nxml--Reporter_mRNA
Caption: **Table 3**  Effects of AUF1 and AGO2 on post-transcriptional control of mRNAsMYCIFI16HOXB8FBXO24DOHHNDOR1THRAP5IL1RNGNLY
Genes (6): DOHH, GNLY, IFI16, FBXO24, IL1RN, MED16

Column: gks1453.pdf-10-mRNA; gks1453.nxml--mRNA
Caption: **Table 3**  Effects of AUF1 and AGO2 on post-transcriptional control of mRNAsMYCIFI16HOXB8FBXO24DOHHNDOR1THRAP5IL1RNGNLY
Genes (9): NDOR1, GNLY, IL1RN, DOHH, FBXO24, MED16, HOXB8, IFI16, MYC
